Source: Rummagene, which extracts columns of genes from supplementary tables. Genes are given as human symbols even where the study used another organism, and not in the table's order.

Genes (11): PDE9A, GPR3, SYN3, IGSF5, PSORS1C1, NBPF3, PLXNA4, CHCHD3, DSCAM, TMEM51, ADARB2
Column: 1471-2105-11-S1-S18.nxml--Related_Genes
Caption: the two methods agree with each other. Some of them are given in Table **4**  Some significant SNPs identified by our method on WTCCC RA data. These SNPs covers the regions which are moderate associated with RA as reported in [1]TMEM51NBPF3GPR3PSORS1C1MHC regionPLXNA4CHCHD3ADARB2unknownIGSF5DSCAMPDE9AunkownSYN3

Paper: PMC3203332
